Paper: PMC7103059
Gene lists read by software from the paper's tables and supplementary files (Rummagene). Names were converted to human gene symbols, whatever the organism studied; row order is not kept.

Column: MI2020-3830212.nxml--Enzymes_inhibitors
Caption: major functions of MMPs, ADAMTS, and TIMPs involved in arthritis pathogenesis are summarized in **Table 3**  MMPs, ADAMTS, and TIMPs in arthritis pathogenesisMetalloproteinasesMMP-1MMP-2MMP-3MMP-8MMP-9MMP-10MMP-12MMP-13 (interstitial collagenase)MMP-14ADAMTS [71, 72]ADAMTS-1ADAMTS-4ADAMTS-5ADAMTS-7ADAMTS-9ADAMTS-12InhibitorsTIMP-1TIMP-2TIMP-3TIMP-4
Genes (14): ADAMTS1, ADAMTS12, ADAMTS5, ADAMTS7, MMP10, MMP12, MMP14, MMP2, MMP3, MMP8, MMP9, TIMP1, TIMP3, TIMP4
